Source: Rummagene, which extracts columns of genes from supplementary tables. Genes are given as human symbols even where the study used another organism, and not in the table's order.

Genes (228): AAMP, ACAD9, ACBD5, ACE, ADGRG5, ADRM1, AK8, AMPD1, ANAPC5, ANKRD33, ANO9, ATP1B4, B3GALT6, BAIAP3, BICDL2, C1QTNF7, C6orf58, CA12, CALM3, CAMK2A, CAPN3, CCDC178, CCDC180, CCDC42, CCDC68, CD4, CDK1, CELF1, CFAP20DC, CHP1, CHST11, CIMIP5, CLCN2, COX10, CRTC1, CTC1, CTNND2, CTSH, CTU2, CXXC4, CYP27C1, DAAM2, DAPL1, DGAT1, DHRS7, DIAPH3, DLC1, DNAI4, DPH6, DPY19L2, DYNLL2, ECI1, EGR1, EMC7, ESCO2, EXOSC7, FBP2, FLNB, FMNL2, FNBP1, FNDC3B, FRMPD1, GALNT11, GATA3, GBX1, GINS4, GLT6D1, GNAT3, GNPTG, GPM6B, GRIN3A, HBEGF, HECTD3, HIF1AN, HOXC13, HOXC4, HRH4, IAH1, ICAM5, IDH1, IDO1, IGSF1, IGSF6, IRF4, KBTBD12, KCNA4, KCTD17, KLHL2, KMT5C, KRT40, LDHA, LETMD1, LIPN, LLGL2, LPCAT2, MAB21L3, MAB21L4, MADD, MAGT1, MAP4K2, MARCHF8, MBD4, MCM3, MCOLN2, MCUB, MDC1, MEAF6, MEGF8, MFAP5, MGARP, MIDN, MIS18BP1, MLF2, MMP9, MRPS22, MRPS30, MT-ATP6, MT-ATP8, MT-CO1, MT-CO2, MT-CO3, MT-CYB, MT-ND1, MT-ND2, MT-ND3, MT-ND4, MT-ND4L, MT-ND5, MT-ND6, MUC15, MYRFL, NAA10, NCOA5, NEB, NFASC, NKAP, NKX1-2, NLE1, NMNAT2, NOL7, NR2E3, NR4A3, NSMCE4A, NTHL1, NTMT2, PAAF1, PAK1IP1, PCSK2, PDE6C, PHF7, PHLDB3, PHTF1, PIERCE2, PLEKHA7, PLP1, PPTC7, PRKACA, PROM2, PRSS58, PSMC5, PSTPIP2, PTK2B, PTOV1, PTPN14, PWWP3A, RAD23B, RARS2, RBBP7, RBM42, RFX6, RGL3, RIBC2, RPS6KA1, RREB1, SDAD1, SDF2L1, SEC16B, SEMA4D, SERPINB11, SH2D3C, SH2D5, SH3TC2, SHANK3, SLC16A11, SLC17A9, SLC26A7, SLCO4C1, SPATA19, SSBP4, STARD6, SYCP1, TAF13, TBC1D23, TBL1XR1, TBX18, TFAP2E, THG1L, THSD4, TINAGL1, TKTL1, TLE7, TMEM150B, TMEM164, TMEM171, TMEM207, TNFAIP6, TRIM26, TRIM66, TRMO, TSGA10, TSLIG3B, TSPAN9, TTC9B, TTF1, TYR, UBC, UBQLN4, UBR3, UCKL1, UGT8, VEPH1, VSIG2, WDR36, WDR64, ZMYND12, ZNF354B, ZNF687, ZSCAN12
Column: mmc2.xlsx-Sheet1-geneSymbol
Caption: Supplementary appendix

Paper: PMC9390414
